Paper: PMC6594006
Source: Rummagene, which extracts columns of genes from supplementary tables. Genes are given as human symbols even where the study used another organism, and not in the table's order.

Column: GCC-58-558-s003.xlsx-Table_4-Unnamed_2
Caption: all mutations were evaluated due to sample availability limitations (details in Supporting Information Table **S1**)  Supporting Information Table S1. Mutations in analyzed samples detected by Sanger sequencing and qRT‐PCR. 0—negative, 1—positive, ND—not done. Supporting Information Table S2. Primers sequences and annealing temperatures used in PCR reactions Supporting Information Table S3. Summary of data generated in RNA‐seq experiment (after applying filtering and trimming of reads) Supporting Information Table S4. TopHat Fusion output (after applying in‐house filters) Supporting Information Table S5. ChimeraScan output (after applying in‐house filters) Supporting Information Table S6. SnowShoes output Supporting Information Table S7. Combined outputs from TopHat, ChimeraScan and SnowShoes: read‐through gene fusions and fusions occurring in normal samples (as depicted by Babiceanu et al.) Supporting Information Table S8. Combined outputs from TopHat, ChimeraScan and SnowShoes: gene fusions that are not read‐through and do not occur in normal samples (potential rearrangements)  Click here for additional data file
Genes (21): ABI2 ARID1B B2M CCDC6 CD40LG ETV6 FGFR1 GTF2IRD1 HLA-DQA1 KANSL1 MKRN1 MSN MTA3 NCOA4 NTM RPS23 TAF4B TFG TG TPMT TRIM33

Column: GCC-58-558-s003.xlsx-Table_4-Unnamed_5
Genes (19): AFF3 ARL17A BANK1 BRAF CARMIL1 FGFR1 HLA-DQA2 IDH3G LMNB2 MTA3 NFAT5 NTRK1 NTRK3 OPCML PSMA1 RET TG TRAK1 WDR1

Column: GCC-58-558-s003.xlsx-Table_5-Unnamed_14
Genes (49): ABI2 ARID1B CCDC6 CHD4 CIRBP CORO1C CRIP1 CTBS CTNNBIP1 DUS3L DUS4L EEF1AKMT3 EML4 EPS8L2 ETV6 FBXO31 FGFR1 GCSH GET1 HYCC2 IGSF3 KRABD1 MED8 MFGE8 MKRN1 NCOA4 PCSK7 PFKP PLEKHO2 PPCS PRKAA1 SCNN1A SIDT2 SLC39A1 SMDT1 SNTB2 STX16 TAF4B TFG TG TLK2 TRIM33 TRPM7 UBA52 UBE2Q2 VMAC VPS72 ZNF655 ZSWIM5

Column: GCC-58-558-s003.xlsx-Table_5-Unnamed_15
Genes (45): ALK ANKDD1A BCAP29 BRAF C16orf46 C16orf95 CAPS CCDC30 CISD2 CLSTN1 CRTC2 ELOVL1 FAM174C FGFR1 GASK1A GGT1 GNG5 GOLGA8O HAPLN3 HLA-DRB1 MTA3 NOP2 NPEPL1 NTRK1 NTRK3 ORC2 PRR22 PSMA1 RET RXRG SDHA SELPLG SH3BGR TAGLN TALDO1 TEDC1 TG TMOD4 TNFRSF1A TP53BP2 TSFM TTC33 USP50 VPS4A WDR1

Column: GCC-58-558-s003.xlsx-Table_7-Unnamed_6
Genes (35): CHD4 CIRBP CLU CORO1C CRIP1 CTBS CTNNBIP1 DUS3L DUS4L EEF1AKMT3 EPS8L2 FBXO31 GCSH GET1 HYCC2 KANSL1 KRABD1 MED8 MFGE8 NPC2 PCSK7 PFKP PLEKHO2 PPCS PRKAA1 SCNN1A SLC39A1 SMDT1 SNTB2 STX16 TRPM7 UBE2D3 VMAC VPS72 ZNF655

Column: GCC-58-558-s003.xlsx-Table_7-Unnamed_7
Genes (32): ANKDD1A ARL17A BCAP29 C16orf46 C16orf95 C3 CAPS CCDC30 CLSTN1 CRTC2 ELOVL1 FAM174C GASK1A GNG5 HAPLN3 NOP2 NPEPL1 ORC2 PRR22 RXRG SELPLG SH3BGR SYNDIG1L TAGLN TALDO1 TEDC1 TMEM225B TNFRSF1A TSFM TTC33 USP50 VPS4A

Column: GCC-58-558-s003.xlsx-Table_8-Unnamed_6
Genes (36): ABI2 ARID1B B2M CCDC6 CD40LG CDC42 CLU EML4 EPHA3 EPHA4 ETV6 FGFR1 FN1 GTF2IRD1 HLA-DQA1 IGSF3 KTN1 MKRN1 MSN MTA3 NTM PODXL RPS23 SEPTIN9 TAF4B TFG TG TLK2 TPMT TRIM33 UBA52 UBE2Q2 WDR27 ZNF415 ZNF655 ZSWIM5

Column: GCC-58-558-s003.xlsx-Table_8-Unnamed_7
Genes (36): ACTG1 AFF3 ALK BANK1 BCL7B BDP1 BRAF CAPZA1 CARMIL1 CTSZ FGFR1 GGT1 GOLGA8O HLA-B HLA-C HLA-DQA2 IDH3G LMNB2 MCFD2 MTA3 NFAT5 NTRK1 NTRK3 OPCML PSMA1 RET SDHA SNRPC TCTN1 TG TMEM225B TMEM50B TP53BP2 TRAK1 UBR5 WDR1
